Paper: PMC9981215
Gene lists read by software from the paper's tables and supplementary files (Rummagene). Names were converted to human gene symbols, whatever the organism studied; row order is not kept.

Column: crc-21-0194-s05.xlsx-Sheet1-Unnamed_1
Caption: available. The full list of validation experiments (covering 276 variant calls) is detailed in **Supplementary Table S4**  Table S4. Experimental validation of next-generation sequencing variant calls by Sanger sequencing  Click here for additional data file
Genes (38): ATM FBXW7 PHF6 KMT2D SETBP1 RUNX1 DDX41 GNB1 NPM1 DNMT3A KRAS ETV6 IKZF1 CREBBP CXCR4 MYC NF1 ASXL1 BCOR TP53 NSD2 DNM2 CSF3R BCORL1 PRPF8 MPL WT1 EP300 NOTCH1 FOXO1 EZH2 TET2 GATA2 SF3B1 PTPN11 FLT3 JAK3 JAK2

Column: crc-21-0194-s06.xlsx-Sheet1-Table_S5_THAMP-Illumina-171_and_the_27_benchmark_gene_panels
Caption: and top 50 most commonly assayed genes across all the panels, respectively (Fig. 1A; **Supplementary Table S5**)  Table S5. THAMP-Illumina-171 and the 27 benchmark gene panels  Click here for additional data file
Genes (1456): ACVR1B IKBKB CHD4 NKX2-1 PDGFC CDA ESR2 CYP1B1 PTPN1 FAT1 XRCC1 INPPL1 NR4A3 MLLT6 CASR RANBP2 XPA CDH20 TFE3 PAK4 SF1 DNM2 PAX5 HOXB13 RELN PTK2B MAP3K6 PRSS8 TRAF3 HAX1 CALR ITGAX FLT1 EPS15 SLX1A NUTM1 CEP43 SMARCA1 PIK3R3 CSF1 STK11 EPOR ZNF384 RIF1 PTPRS NCOA3 BRAF MRPL9 OGA SRP72 NR0B1 ITGAM USP9Y SRP19 VAV1 IKBKE SDHB TPM3 RPTOR FCER2 GNA11 RAF1 NUP214 H3C1 SETD1B FGF14 GADD45B GATA6 MGAM ABL1 ITPKB PRKCB CDKN1B PRAME VEGFA FOXO4 SLC34A2 ACVR2A LYL1 ABCB4 TLX3 CSMD3 GUCY1A2 JAK1 CARS1 MAP3K13 PIK3CB DDB1 CRTC2 CCNE1 ENG RRM1 PICALM RYBP DHX40 SAMHD1 HOXD13 SPTA1 ATP6AP1 CHEK1 KEL CCT6B H4C9 INSIG1 FOXA1 TMPRSS2 LAMB4 TADA1 FBL SRC AR H2AC17 PRKDC PARP1 FCGR3B TRIM13 CDK5 SERP2 CEBPA ZNF217 RGSL1 RHOH KMT2C GRM3 THADA H2AC6 RAD52 PPP4R2 PCLO H1-2 LRIG3 CD3G PTPN11 RASGEF1A CNTRL CCDC6 DUSP2 ZNF24 ARHGAP35 CD74 PNKP RBBP8 FANCI ABCB1 TFPT ELF3 XRCC6 MEF2C SOCS3 SPRY2 CDK8 MTCP1 MSI1 BAP1 NOTCH4 GPS2 SDC4 RUNX1T1 RELA SMG1 PBRM1 YPEL5 SMYD3 MPL TRRAP CD276 CTSD HERPUD1 RPL10 HCAR1 NF1 NOD1 SULT1A1 SETBP1 EPC1 RAB35 RPA1 MAF RHOA EGF MOB3B CD36 MYBL1 IDH2 E2F3 RXRA CD22 SOX9 ING4 LYN DYNC1I1 TRIM24 GALNT12 TAL1 MYO18A PNMT SAMD9L FANCA ATG2B FGF23 CTNNB1 H1-3 WHR1 CDH2 ALK POLQ SESN1 ABCC4 MSH3 PTCH1 TYMS MRTFB SET RPL13 FGR FOXO3 STAT3 TRAF7 RCOR1 ITK PER1 MYCL SHQ1 TLX1 EZH2 TFEB PSMD13 CIITA DIS3 P2RY8 CREB3L2 PDGFRB TGFBR3 CSF3R PLCB4 CDC25C POLH PRKD1 JARID2 MAP3K5 PIK3CD BACH2 FAF1 JAZF1 COP1 CTNND1 FNBP1 ELN MLLT1 MAP3K7 HLA-B PC USH2A CIC CDH5 CDC6 TSC2 SHH ARNT DCLRE1C SLC22A2 PRDM1 TRIP11 EPHB4 IKZF1 CD38 HIP1 MAP3K8 FHIT MYOM2 PAK3 SETD2 AFP PRKCA DMD ADGRA2 EXT1 NUTM2A ZBTB16 FGF12 NCOA4 SHROOM3 LIG4 RPL15 BIRC2 ETV5 NPRL2 ESR1 DUSP9 PLCG2 SSX4 SMARCD1 DMC1 ARID1A CUL4B FOXO1 TP53 NCAM1 HLF NTRK1 CXCR4 TSC1 PKN1 AIP MAGI1 SMARCE1 KDM6B NKX3-1 RPL5 DNAJB1 GATA4 CBL SOCS1 MLF1 LTK NCSTN HSP90AB1 CEACAM1 POLB DIS3L2 FAAP100 PAG1 EPAS1 SKP2 MLH3 SH2D1A FAT3 BCR CUX1 H2BC5 AKAP9 PTPRT PIM1 TNK2 GUSB AXIN1 CD8A XRCC5 CDK6 HELQ SEC31A ABL2 HOOK3 ELL BCL7A SOX11 BTK SMARCB1 NT5C2 FUT4 SDCCAG8 PMAIP1 USP9X SMC1A RPL11 GNA13 CYP2C8 RET CYP2D6 BRINP3 PIK3R2 GAS1 RNF213 AFF1 GNA14 FLCN FKBP9 HFE SETD5 ARID3C WRN PTTG1 FBXO31 XRCC2 B2M SETD4 FIP1L1 MTR AURKA ITGB3 KIT HDAC1 ERRFI1 KIF5B PTPRO BCL11A CCL2 HGS SH2B3 ESPL1 MYO9A TGFBR2 QKI CD80 EGFR CDKN2C SYNE1 CARD11 RPN1 MNX1 SLC19A1 PRKCI FOXL2 GNAQ EGLN1 COL1A1 NDRG1 IL2 DUX4 H3C6 DDX3X TINF2 SMAD4 HSD3B1 MSI2 GLI1 CUL4A DDR2 TPM4 ATRX CD58 USP6 TSLP MTRR USP8 MCM3 MAP3K1 PRDM16 B3GAT1 TCL1A MAX U2AF2 SIN3A MAP3K14 NBN ERCC5 ZFPM1 RAD54B EPHB6 TAF1 PDK1 PAX7 SRSF2 CSDE1 SLIT2 H1-4 MAGEA1 RAD21 ITGB2 ZNF396 GABRA6 KNL1 RPS14 KRAS DCUN1D1 ERCC3 NCOA2 CRTC3 TEC CLDN18 SOD2 ZMYM3 BABAM2 MAFB CDT1 ELF4 NFKBIA SBDS EIF4A2 PRF1 CD1A RAD51 MAP3K2 LRP1 TBX22 SOS1 CDKN1A PAX8 MAPKAP1 ACTG1 DNMT3A ETS1 HOXA13 ZFHX4 BIRC3 H2BC17 CD2 PTPRD GMPS EP300 SETD3 PLEKHG5 CD5 CYP17A1 FLT3 ADM2 H3C7 NFKBIZ NF2 SETD1A HLA-DRB1 HPRT1 CDC50A KLK3 PHF8 RUNX1 RECQL4 THBS1 EDNRB PRKD2 INHBA BTG2 LATS2 REL FANCL CLDN5 GLI2 CLTCL1 LMO2 TUSC3 BTLA FOXR2 SDHD EGR1 CKS1B YES1 NUDT6 IRS1 FNTB INSRR BCOR MYH9 PRPF8 SHOC2 PHF6 GRIN2A KLLN SRSF3 ATP6V1B2 NACA OGG1 CYP3A5 RNASEL NEIL3 CYP2C19 PDGFA H3C8 NCKAP5 DST BCL2L2 BCL2A1 NFIB FANCM EML4 MCM7 GPHN PDPK1 SLC45A3 CUL3 BTG1 MYC ATIC H3C12 SSX4B SUSD4 SUZ12 PPP1CB PRKCH PTPRC TAF15 KMT5A GOT2 FANCE KMT2D SESN3 RPS6KA2 DDX41 FOS CRBN ZNF708 KIF1B LUC7L2 MSH6 PARP2 OTX2 RUNX2 CREB3L1 HABP2 MGA MCM4 SF3A1 DDX6 DNMT1 KCNQ1 SPRY1 LTF CCNQ RSPO2 SLX1B MST1 RBM10 TLR4 RNF8 ERCC1 PNRC1 XIAP HEY1 MEN1 LDHA NRAS FCRL4 MBD4 VTCN1 CD70 MRTFA GSTM5 STRN EZR H1-1 TNFSF9 IDH1 PPARG TOP2A CD28 CREB1 TNFRSF11A TFG MUSK CHD2 AFF4 H3-3B FANCG GATA2 ATXN2 SHBG LTB RBL2 FAH IGF2R BCL2L12 NIN CDK4 NLRP1 ASMTL FGFR3 NEIL1 KBTBD4 ROS1 BBC3 NSD3 WAS ZBTB20 GFI1 DCC FLI1 CCND3 MALT1 TEX12 TCF7L1 GSKIP SPOP NONO INPP5D HLA-A TCF7L2 GLG1 MME MAML2 AXIN2 RASA1 RSPO3 NCOR1 COL2A1 H3C13 FEV CADM2 RBM15 NEIL2 AFF3 GNAI2 MAML1 FUS ARID1B MUC1 CPS1 TGFB2 TTL KMT2A TGFA AKT3 TPR MDC1 RAD50 PIM3 PRKACA DOCK8 PML AJUBA FOXP4 IL4 PHGDH PDE4DIP MAGI2 NFKB2 ERBB2 INPP4A BRCA2 CD274 PCBP1 CBFA2T3 HNRNPK KDM5C BUB1B FCGR2B LEF1 MRE11 NEGR1 TPMT MLLT10 MECOM NCOA1 ABI1 MAPT FRK TGFB3 DGKH GNB1 CLP1 CD8B HNF1A ANPEP CHIC2 AURKC CHN1 BRD4 MTOR RIT1 CTLA4 NRG1 NUF2 SNX29 PDGFD CARM1 PRSS1 RARA LASP1 PDGFB EWSR1 HGF PPP6C MGMT ID3 RAD54L PRPF40B GATA1 FAM131B PIK3R1 RHBDF2 TACC3 GTSE1 FYN ARHGAP26 PDGFRA DUSP6 PDCD11 DAXX MTHFR BRCA1 USP7 MBD1 EIF1AX TTYH1 KLF2 SUFU PPM1D RHOT1 EED POLE MDM4 ROBO1 GAS7 SOX17 EPHA5 TLL2 STAT5B ARF1 CHD8 ETV1 CR2 SMAD2 MSN HSP90AA1 RACK1 LTBP4 SH3GL1 CRKL LMO1 STAG2 CHD1 HRAS FGF6 H3C4 PKHD1 RPS6KB2 U2AF1 KAT6A STK40 ARID5A TBL1XR1 MTA1 FAAP24 H2AC16 CRLF2 ARID3A GSK3B SYK HOXC13 PRRX1 FANCC FGF9 EPHA7 ARID4B NRIP1 PIM2 KCNIP1 CHEK2 BCL10 RABEP1 MARK1 UBAC2 CD4 RPS15 BCL3 EPHA2 USP28 SPI1 MST1R BCL2L14 AURKB CD79B YY1AP1 CD247 GATD3 TG MMP2 SPATA2 BRIP1 EMSY FAN1 GBA1 BCL2L1 H2BC11 ACSL1 DDR1 TCF12 CAMTA1 MED12 ECT2L GMNN YAP1 LCP1 CRTC1 SSX1 SOCS2 BPGM GLI3 H3-5 ARID3B CD33 DEPDC5 FGFR2 SMAD3 BCL9 FRS2 CDK1 CILK1 DPYD MEAF6 HMBS EP400 ABCB11 ATXN1 JAK2 FGF5 TRIM37 NUDT15 PIK3C2B JUN DDIT3 RRBP1 IL6ST SDHC FBXW7 NAV3 TBXT CD34 LMO3 TIMP3 KDR CCND2 RPS19 MCL1 NFE2L2 PIERCE2 TET3 ZAP70 SOX10 RHPN2 H2BC12 ATP8B1 CERKL MYB PRKAG2 CDC73 FGF4 AKT2 SPEN KEAP1 PGK1 HIF1A IRF8 ATG5 ARID4A KSR2 ERCC2 STAT4 ELP2 ARHGDIA AKT1 CDK12 ERF NFKB1 TMEM127 FANCF ACSL6 STAT6 HDAC7 NOTCH3 ERCC6 VEGFB CD6 BARD1 MS4A1 EIF4E LRRK2 ANKRD26 GRID1 H3C11 PGAM5 PTCH2 RRAGC KMT2B HOXC11 MITF ZNF280D TSHR PIGA NFKBIE MEF2B XPO1 SMARCA2 RPS26 STK36 TGM7 APC POU3F2 HMGA1 KDM5A PTPN14 MLLT3 PLAG1 RPL22 SPN CDK9 SNCAIP PSIP1 MARK4 PDCD1 BCL2 STAG3 CAD S1PR2 OMD ALOX12B GDNF IRF1 PTK7 PDS5B SLC25A13 IL2RB CCN6 RPS6KA4 H1-5 MAN1B1 PTGS2 MKI67 PTP4A1 CHUK FGF1 NUP93 ATR COL7A1 FLT4 TEK PTPN2 DTX1 ADAMTS20 ASXL1 MDM2 PGR HOXA3 PRDM14 ELANE KLHL6 KRIT1 VHL FGFR1 CDH4 MAP3K9 MTAP GNA12 EPCAM MLH1 HDAC4 TNFRSF17 SLC10A7 TNFAIP3 POLR2A HSPA2 PTEN RALGDS IKZF3 PARP3 MAP2K4 PHF1 PMS2 APH1A ITGA9 ITGAE H3C2 FGF10 LPP SETD6 EZH1 BCL11B SMUG1 WWTR1 IL6 FURIN DDX10 OLIG2 APCDD1 ZBTB2 HLA-DRA FOXN4 RICTOR KAT6B LZTR1 RRAS GSTP1 RB1 TAP2 DUSP22 H3C14 CD86 MAML3 BRSK1 CBLC AFDN MYOD1 EBF1 SERPINA1 ETV6 SLX4 PDCD1LG2 GID4 POT1 SAMD9 SETDB1 BLM BAALC TFRC CD19 SP140 UGT1A1 SS18 TRIM28 EPHB1 PCM1 BCORL1 IGF2 H3-3A NPRL3 ARID2 MPEG1 TAL2 CDC7 XBP1 IRF4 CRCT1 RTEL1 SETDB2 GLIS2 WT1 KDSR PAK1 PIK3C3 TENT5C RNF217 CTNNA1 IGF1 KLF4 STAG1 ASPSCR1 CEBPB H3C10 HOXA9 KNSTRN DKC1 FBXO11 TCF3 PIK3C2G IGLL5 KIAA1549 RHEB GOPC SESN2 NPM1 FN1 IL3 SMARCAL1 BRD3 NSD2 HTRA1 NECTIN4 MAST1 NUMBL BABAM1 CDK2 MFHAS1 RAD51D IL7R CNOT3 RAP1B CDKN1C ATM DDX31 MAST2 SDHA TERT KRT20 JAK3 MCM2 EPHA3 AMER1 MSH2 CHTOP ARHGEF28 ABCG2 FSTL3 HMGA2 TOPBP1 FCGR3A IL2RA PAX3 MAPK1 UROD POU2AF1 MCM6 MYH11 ERG BMPR1A CDKN2A FANCD2 NIPBL RAC2 RECQL DNMT3B PFDN1 BANF1 CD79A MAGED1 M6PR IPMK MYCN UIMC1 FAAP20 ACTB FGF19 ITGA10 ITPA FANCB SQSTM1 GEN1 SMO MCM8 HDAC2 TAP1 MAPK8 FOXP1 CENPA NTRK3 INSR ANKRD11 SPRY4 RAD51B TSHZ3 MSMB FGF7 MCM5 RNF43 ZRSR2 ICOSLG ID4 BCL2L11 XRCC3 KDM4C CD3D CYP3A4 PLCG1 ZNF521 CD7 TOP1 FLYWCH1 SF3B1 FAM20A IL21R INPP4B TRAF5 EGFL7 ASXL2 PGAP3 XRCC4 TP63 CHD5 SOS2 ARHGEF12 UBA2 ERBB4 CDX2 EXO1 ITGAL PASK CDCA5 ABRAXAS1 NCOR2 SDHAF2 STAT5A DDX3Y SMARCA4 PRCC KDM2B HSPA5 RPS6KB1 CBFB GAPDH ZNF703 OR5L1 TNFRSF8 FUBP1 CCNB3 DROSHA H3C3 IGF1R SRY MAP2K1 CDC45 MYD88 IRS2 CLTC IGF2BP3 RRAS2 PLXNC1 GRM8 PAK5 PCSK7 ETV3 DOT1L PTPRK SSX2 NSD1 RAC1 BEND2 LCK PRKD3 ESCO2 ELOC CASP3 KDM6A CCND1 LAMP1 UMPS CDH1 PRKN VAV2 PHOX2B FGF2 LARGE1 RAP1GDS1 KDM5D CTCF BRCC3 PRKCZ EXOSC6 CDH11 FH CSF1R SFPQ MUS81 PTPN6 PARP4 RINT1 GPC3 PIK3CG LRP2 BIRC5 PBX1 MET TP53BP1 NQO1 ATP6V1F HOXA11 TSHZ2 TDG MIB1 CASP8 SOX2 TNFRSF14 PALB2 INHA SLC2A4 LARP4B CDC42 AXL FGF3 GLMN SLITRK6 PMS1 XPC NFE2 BACH1 ZNRF3 GFI1B NTHL1 TIPARP IFI27 ZFHX3 KLC1 RNF2 RPL26 TRIM33 ASH2L NOTCH1 DUSP4 ATF1 H3-4 YWHAE PPP2R1A ARAF MN1 LRP1B IL10 CBLB IFNGR1 ETV4 ATP5MC3 RPL35A FOSB PIK3CA ITGA2B CD14 GSX2 RANBP17 PAXIP1 IRF2 CD3E FGF8 ZFTA POLD1 EME1 KLF6 DICER1 NOX1 ERCC4 CYLD MAPK3 DEK IKZF2 PPP2R2A LIFR SMC3 TGFB1 RAD51C GAB2 PTPRB GNAS CDKN2B PREX2 COX5A PLK2 FGFR4 H2AC11 LATS1 SGK1 PRKAR1A AGO2 MUTYH NUMA1 ACVR1 AP1B1 HDAC9 TAF1L TRAF2 GATA3 SLC1A2 G6PD TACC1 RASA2 WDR90 KCNJ5 UBE2T APOBEC3G TBX3 GREM1 DDB2 ZMYM2 FZR1 NOTCH2 HOXD11 CREM SPRED1 SETD7 TET2 NUP98 CYSLTR2 MAP2K2 UBR5 CMPK1 LY9 EXT2 NTRK2 BCL6 CREBBP ETNK1 UPF1 TET1 ARFRP1 FAS ARID5B PTK2 ERBB3 PAFAH1B2 POU5F1 TYK2 BLNK TGFBR1
